Source: Rummagene, which extracts columns of genes from supplementary tables. Genes are given as human symbols even where the study used another organism, and not in the table's order.

Genes (181): SGIP1, HOMER2, SERTAD4, CYP26B1, ORAI3, APLP1, EHF, FBXL16, SLITRK6, ARHGAP6, SUSD2, AMOT, SAA1, CCN3, SHROOM4, NNMT, MMP2, C1S, PDLIM3, BIRC3, TNS4, KALRN, TMEM47, ZNF383, ARK2C, VCAM1, ALDH3A1, PTGES, ADAMTS9, MRFAP1, ABLIM1, CFB, TLCD4-RWDD3, PTPRM, NFIX, CACHD1, PCDHB16, LSR, KLF8, ZNF730, RHOC, IGSF3, LOC112694756, DMKN, SEL1L3, CCNL2, SUOX, RAB43, CXCL2, THBS2, TRO, MCL1, KCNIP3, FZD8, EGFLAM, RBMS2, TMEM255B, APCDD1L, PCSK9, NCKAP5, NFATC2, VIPR1, MARCHF3, CBY2, HTRA1, CORO7-PAM16, STEAP2, GLI2, CDKN2AIP, CAVIN2, SLC12A8, PRKAR2B, SH3RF3, CAMK2N1, TMTC1, SCNN1G, AMIGO3, IGF2, FAM174B, ARHGAP22, DCLK1, OSBPL6, MYLK, NEURL1, SH3PXD2A, PMEPA1, LPCAT2, GPR87, DNER, ARF6, PRICKLE2, LAMP3, SAA2, EPHA4, DMBT1, PDE4B, NES, SERPINB9, DNPH1, F2RL2, ZDHHC12, MYH16, GALNT3, TMEM178B, TNC, PRTFDC1, ABCB1, KRTAP2-4, IL11, SLPI, ANKDD1A, PADI2, ZNF133, NAALAD2, NEO1, DDIT4, SLC16A6, ICAM1, BCL2L2, GPRC5B, LYPD1, IL6, PRKAA2, GREM2, EPHB2, TRPS1, COL13A1, ELAVL2, C5orf46, TIE1, CFAP251, PDPR, MRAP2, PARM1, ARHGEF10L, C1orf116, INKA1, QNG1, GGT5, ESM1, FAM220A, ATF3, NPR1, PTGS2, RCAN3, NUDT16, SMPDL3B, RIPOR3, NAALADL1, C3, ITGA2, ABTB3, MPZL2, SORBS2, SGPP2, WFDC2, KRT17, S1PR3, ZNF696, CPQ, TSN, TSPAN14, ARL14, SMOC1, CSPG4, DYNLT5, GNG2, OSBP2, DSP, GABBR2, MAGEA6, FRMD3, POPDC3, C1orf21, ADAM23, YTHDF2, MUC5AC, MMP24, CP, GAD1, DSC3
Column: 41419_2025_7814_MOESM3_ESM.xlsx-Sheet1-Table_S7_RNA_sequencing_analysis_of_the_differentially_expressed_genes_between_HSP27_overexpression_and_HSP27_overphosphorylation_in_T24_cells; 41419_2025_7814_MOESM3_ESM.xlsx-Sheet1-Unnamed_18

Genes (32): CDK2, PKIB, NFIB, FOXD4L5, KLF6, ZNF766, PLK1, MYCN, ZNF480, TCF7L2, RFX3, LCORL, ZNF423, FOSL2, NFYA, GLIS3, POU3F3, ZNF92, HSF2, JARID2, TRIM6, HDAC2, ELF5, SATB1, FOXD4L4, TOX3, ZNF595, ZNF398, CCDC169-SOHLH2, LHX4, NR1H4, ZNF737
Column: 41419_2025_7814_MOESM4_ESM.xlsx-Candidate_transcription_factors-Genes

Genes (31): ZNF92, RFX3, TRIM6, HSF2, KLF6, FOSL2, POU3F3, MYCN, LHX4, FOXD4L5, ZNF480, ZNF423, ZNF595, LCORL, SATB1, JARID2, TOX3, ZNF766, PLK1, GLIS3, HDAC2, NFYA, TCF7L2, ELF5, CCDC169-SOHLH2, ZNF398, CDK2, ZNF737, FOXD4L4, NFIB, NR1H4
Column: 41419_2025_7814_MOESM4_ESM.xlsx-BLCA_FPKM2-GENE

Paper: PMC12219054
